Paper: PMC5970197
Source: Rummagene, which extracts columns of genes from supplementary tables. Genes are given as human symbols even where the study used another organism, and not in the table's order.

Column: 41467_2018_4406_MOESM7_ESM.xlsx-Sheet1-Supplementary_Data_4_qPCR_Primer_sequences_for_transcription_factors_in_Figure_5
Caption: Cells were seeded for 2**4**  Supplementary Data 4
Genes (25): ATF2, ATF3, BACH1, BHLHE40, CEBPB, ETS2, FHL2, FOSL1, FOSL2, FOXC1, FOXJ3, HBP1, HIF1A, IRF9, KLF5, MAFB, NFE2L2, NFKB2, RUNX1, SMAD4, SOX4, STAT3, TCF3, TCF7L2, TP53

Column: 41467_2018_4406_MOESM5_ESM.xlsx-Sheet1-Supplementary_Data_2_List_of_transcription_factors_ranked_based_on_TFScores
Caption: 1 higher motif enrichment in promoters/enhancers of the differentially expressed gene clusters (Fig. 1b); **2**  Supplementary Data 2
Genes (244): AHR, ARNT, ATF1, ATF2, ATF3, ATF4, ATF5, ATF6, ATF7, BACH1, BATF3, BCL6, BHLHE40, BMAL1, BMAL2, CBFA2T2, CEBPB, CEBPD, CEBPG, CLOCK, CREB3, CREB3L2, CREB5, CREBZF, CREM, CTCF, CUX1, DDIT3, DLX1, E2F1, E2F2, E2F3, E2F4, E2F6, E2F7, E2F8, EGR1, EHF, ELF1, ELF2, ELF4, ELK1, ELK3, ELK4, EOMES, EPAS1, ERF, ESRRA, ETS1, ETS2, ETV1, ETV3, ETV4, ETV5, ETV6, EWSR1, FHL2, FLI1, FOS, FOSL1, FOSL2, FOXA1, FOXC1, FOXD1, FOXF2, FOXJ2, FOXJ3, FOXK1, FOXK2, FOXM1, FOXN2, FOXN3, FOXO1, FOXO3, FOXP1, FOXP4, GABPA, GMEB1, HBP1, HCLS1, HDX, HIF1A, HINFP, HMBOX1, HMGA1, HOMEZ, HOXA1, HOXA10, HOXA5, HOXA9, HOXB6, HOXC11, HOXC13, HOXC5, HOXC6, HOXC8, HOXC9, HSF1, HSF2, IRF1, IRF2, IRF3, IRF5, IRF6, IRF7, IRF9, IRX2, IRX3, IRX4, IRX5, JDP2, JUN, JUNB, JUND, KDM5A, KLF10, KLF11, KLF12, KLF16, KLF3, KLF4, KLF5, KLF6, KLF7, KLF9, LEF1, MAFB, MAFF, MAFG, MAFK, MAX, MECOM, MEF2A, MEF2D, MEIS1, MEIS2, MGA, MITF, MLX, MSX1, MSX2, MTF1, MYBL2, MYC, NFAT5, NFE2, NFE2L1, NFE2L2, NFE2L3, NFIA, NFIB, NFIL3, NFIX, NFKB1, NFKB2, NFYA, NFYB, NKX2-5, NME1, NR1H2, NR1H3, NR2C2, NR2F1, NR2F2, NR2F6, NR3C1, PBX1, PITX1, PITX2, PKNOX1, POU2F1, POU6F1, PPARG, PRDM1, RARG, REL, RELA, RELB, RFX3, RFX5, RFXANK, RUNX1, RXRA, SHOX2, SIX4, SMAD1, SMAD2, SMAD3, SMAD4, SMAD5, SMAD7, SMAD9, SNAPC5, SOX13, SOX15, SOX4, SOX7, SP1, SP4, SREBF1, SREBF2, SRF, STAT1, STAT2, STAT3, STAT4, STAT5B, STAT6, TBP, TCF12, TCF3, TCF4, TCF7L2, TCFL5, TEAD1, TEAD2, TEAD3, TEAD4, TFAP2A, TFAP2C, TFAP4, TFCP2, TFE3, TFEB, TGIF1, TGIF2, THRA, TP53, TP63, TSC22D4, TWIST2, USF1, USF2, VDR, XBP1, YY1, ZBTB18, ZBTB7B, ZEB1, ZHX3, ZNF232, ZNF263, ZNF3, ZNF71

Column: 41467_2018_4406_MOESM4_ESM.xlsx-Sheet1-Unnamed_6
Caption: defining cell identity30–32. Using the ROSE software30–32 and ChIP-seq data for H3-K27ac, we identified **1**  Supplementary Data 1
Genes (462): ABCA1, ABCC2, ABHD2, ABLIM2, ABLIM3, ACBD6, ACTN1, ACTN4, ADCY3, ADRA1B, ADTRP, AFF1, AHCTF1, AHCYL1, AIG1, AJUBA, AKNAD1, AMOTL2, ANGPTL4, ANKRD28, ANXA11, AOPEP, APBB2, APCS, ARHGAP18, ARHGEF2, ARL4A, ASAP1, ASAP2, ASTN2, ATF1, ATP2B4, ATP8B4, B4GALT1, BAG3, BAIAP2, BCAR3, BCAS4, BCL6, BCL9L, BCR, BHLHE40, BICRA, BIN1, BIRC3, BNC1, BRD4, BTD, C1orf21, C8orf34, CAB39, CADPS, CALML3, CAPN2, CCBE1, CCDC80, CCL20, CD109, CD44, CD70, CD99L2, CDA, CDC42BPB, CDC42EP4, CDC42SE2, CDCP1, CDH13, CDH3, CDK17, CEMIP2, CFLAR, CHCHD6, CHD9, CHRDL2, CHST3, CITED4, CLASP1, CLDN1, CLMP, CNGB1, COA1, COPG1, COPS8, CPA5, CRADD, CREG1, CRIM1, CSGALNACT1, CSNK1A1, CSNK1D, CTIF, CTSB, CXCL2, CXXC5, CYP1B1, DAW1, DENND2B, DENND3, DGKD, DKK3, DLC1, DNER, DPYD, DPYSL2, DSE, DST, DUSP23, DUSP4, ECE1, EDEM1, EDN1, EFEMP1, EFNA5, EGFR, EHF, EIF1, ELK3, ENAH, ENO1, ENPP2, EPAS1, EPHA2, EPHX1, EPSTI1, ERN1, ERRFI1, ESYT2, ETS1, EVA1C, EXT1, FAP, FAT2, FBLIM1, FBLN1, FEM1B, FGFBP1, FHL2, FKBP5, FLNB, FMNL2, FNDC3B, FOS, FOXK2, FOXO3, FRMD6, FSCN1, FTO, FZD2, GAB3, GALNT10, GALNT2, GAREM1, GFPT2, GNA12, GNG12, GNG7, GPC6, GPRC5C, GRHL3, GTF2IRD1, HDAC4, HDAC7, HELZ, HERC3, HERC4, HIF3A, HIPK2, HK1, HK2, HPCAL1, HRH1, HS1BP3, HSD17B2, HSF2BP, HSPB1, HTRA1, ID3, IER5, IFNGR1, IFNGR2, IGF1R, IGF2BP2, IGFBP7, IL1R2, IL20RB, IL6R, INAVA, INF2, INSC, IP6K3, IPPK, IQGAP1, IRAK2, IRF2BPL, IRX4, ITGA3, ITGA5, ITGA6, ITGB1, ITGB6, ITGB8, ITPK1, ITPRIPL2, JADE2, JPH2, KCMF1, KCNJ15, KIFC3, KIRREL1, KLF13, KLF6, KLF7, KLF9, KLHL2, KRT5, KRT6A, KRT81, KYNU, LAMA3, LAMB1, LDHA, LDLR, LDLRAD3, LGALS3, LIMCH1, LIMK2, LMBR1, LMNA, LRP1, LSP1, LTBP1, LTBP2, LYN, MACF1, MAML2, MAP3K20, MAPKAPK2, MAST4, MBNL2, MEF2D, MET, MFSD2A, MICAL2, MINK1, MLPH, MOB3A, MPRIP, MPZL1, MRPL33, MRTFA, MTHFD1L, MYC, MYH9, MYO1E, MYOF, NAV1, NAV2, NCOR2, NEBL, NECTIN1, NEDD4, NFIC, NFKBIA, NIBAN2, NNMT, NOTCH1, NPR3, NR3C1, NRP1, NUAK2, OSBPL10, OSMR, P4HA3, PCNX2, PDE4D, PDE4DIP, PDE6A, PDLIM4, PDPN, PDSS2, PDZD2, PECAM1, PFKP, PHF20, PHLDA1, PHLDB1, PID1, PIK3R1, PKD1L1, PKP2, PLA2G4E, PLD1, PLD5, PLEKHA2, PLEKHA6, PLEKHG3, PLEKHG5, PLOD2, PLXNA2, PMEPA1, PNRC1, POLI, POU5F1B, PPP1R14C, PRKAG2, PRKCH, PRR16, PTCD2, PTGES, PTK2, PTP4A1, PTP4A2, PTPN14, PTPN3, PTPRM, PXDN, PXN, RAB31, RAB4A, RAD51B, RAET1E, RAI1, RAMP1, RARA, RASA3, RBMS1, RBMS3, RERG, RFX2, RGS2, RHOBTB2, RIN2, RND3, RNF145, RNF220, ROS1, RPTN, RPTOR, RUNX1, RUNX2, RUSC2, RXRA, S100A10, S100A11, SAMSN1, SAR1A, SBNO2, SCNN1B, SDC1, SDCBP2, SEC22B, SEMA3F, SEMA4B, SERPINA1, SERPINA3, SFRP1, SH3BP4, SH3PXD2B, SH3RF2, SH3RF3, SH3TC1, SH3TC2, SHB, SHISAL2A, SIPA1L3, SLC1A5, SLC25A37, SLC26A9, SLC30A1, SLC35F2, SLC38A2, SLC39A11, SLC39A14, SLC46A3, SLC6A6, SLC7A11, SLC9A9, SMAD3, SMAD7, SMOX, SORBS2, SORCS1, SPIDR, SPMIP3, SPRY4, SPSB1, SPTBN1, SQOR, SRGAP1, SRGAP2B, SRP9, SSH1, ST18, STARD13, STEAP3, STOM, SULT1B1, SUSD2, SYNE2, SYNPO, TACC2, TACSTD2, TBC1D14, TBC1D2, TBC1D8, TCF7L2, TEAD1, TEK, TENM2, TFCP2L1, TFPI, TGFB2, TGFBI, TGFBR2, TGFBR3, TGIF1, TGM2, TGM4, THSD4, TK2, TKT, TM4SF20, TMEM131L, TMEM184B, TMTC1, TNFAIP8, TNRC18, TP63, TP73, TPRG1, TRIB1, TRIO, TSC22D3, TSKU, TSPAN14, TTLL11, TTPAL, UAP1, UBC, UPP1, UQCC1, VAV2, VDR, VMP1, VPS4B, VXN, WBP1L, WDFY2, WDR64, WWC1, XDH, XPNPEP1, ZBTB16, ZBTB38, ZBTB7A, ZC3H12A, ZDHHC7, ZFHX3, ZMYND8, ZNF217, ZNF366, ZNF710

Column: 41467_2018_4406_MOESM4_ESM.xlsx-Sheet1-Unnamed_8
Caption: defining cell identity30–32. Using the ROSE software30–32 and ChIP-seq data for H3-K27ac, we identified **1**  Supplementary Data 1
Genes (843): A4GALT, ABCA1, ABCC2, ABHD17A, ABHD2, ABHD5, ABLIM2, ABLIM3, ACBD6, ACTN1, ACTN4, ADAM8, ADAT2, ADCY3, ADRA1B, ADTRP, AFAP1, AFF1, AGO2, AHCTF1, AHCYL1, AHNAK, AHNAK2, AJUBA, AKAP12, AKNAD1, ALOX15B, AMER3, AMOTL2, ANGPTL4, ANKRD28, ANKRD40, ANKRD46, ANO6, ANPEP, ANXA11, ANXA2, APBB2, APCS, ARHGAP18, ARHGAP8, ARHGEF2, ARL4A, ARL6IP5, ARMC7, ASAP2, ASB13, ASB7, ASPH, ATF1, ATP2B4, ATP8B1, AZIN1, B4GALT1, BAG3, BAIAP2, BASP1, BATF3, BBC3, BCAR3, BCAS4, BCL2L1, BCL2L10, BCL3, BCL6, BCL9L, BCR, BEND3, BHLHE40, BICRA, BIN1, BIRC3, BNC1, BRD4, BTD, BZW1, C10orf62, C11orf86, C15orf62, C1QL1, C1QTNF1, C1orf116, C8orf34, C8orf74, C9orf50, CAB39, CALML3, CAPN2, CAPNS1, CAPRIN2, CARD10, CARHSP1, CAV2, CAVIN1, CCBE1, CCDC80, CCDC88B, CCL20, CCN5, CCND3, CD109, CD180, CD28, CD44, CD59, CD70, CD99L2, CDA, CDC25B, CDC42BPB, CDC42BPG, CDC42EP2, CDC42EP4, CDC42SE1, CDC42SE2, CDCP1, CDH13, CDH3, CDK17, CEBPD, CEMIP2, CFAP126, CFLAR, CHD2, CHD9, CHRDL2, CHST3, CHST6, CIRBP, CITED4, CLDN1, CLMP, CNGB1, CNOT12, CNR1, COA7, COL4A1, COL6A3, COPG1, COPS8, CPA1, CPEB4, CPTP, CRADD, CREB3L4, CREG1, CRIM1, CSF3, CSGALNACT1, CSNK1A1, CSNK1D, CSNK1E, CSRNP1, CSTB, CTSB, CUEDC1, CWH43, CXCL2, CXCL8, CXXC5, CYB5R3, CYP1B1, CYP24A1, CYP3A7, CYRIB, DAW1, DDIT4, DDX59, DENND2B, DENND3, DGKD, DIXDC1, DKK1, DKK3, DLC1, DLG5, DLX2, DNAJB2, DNAJB6, DPYD, DPYSL2, DRC10, DSE, DST, DTWD1, DUSP1, DUSP10, DUSP12, DUSP23, DUSP4, DUSP5, DUSP7, DYNLT4, ECE1, EDEM1, EDEM3, EDN1, EFEMP1, EFNA1, EFNA5, EGFR, EHF, EIF1, EIF4A1, ELK3, ELOB, ENAH, ENO1, ENPP2, EPAS1, EPHA2, EPHX1, EPSTI1, ERF, ERGIC1, ERN1, ERRFI1, ESYT2, ETS1, ETS2, EVA1C, EXD3, EXT1, EYA1, F3, FAAP100, FAM20C, FAP, FAT2, FBLN1, FEM1B, FEZF2, FGD4, FGD6, FGF2, FGFBP1, FHL2, FKBP5, FLNB, FMNL2, FNDC3B, FOS, FOSB, FOSL1, FOSL2, FOXK2, FOXL1, FOXO3, FOXQ1, FRMD6, FSCN1, FTH1, FZD2, G0S2, GAB3, GABARAP, GADD45A, GADD45B, GALNT15, GALNT2, GALNT5, GAPDH, GAREM1, GDF15, GFAP, GFPT2, GGTLC2, GJB4, GJC2, GNA12, GNAI2, GNB1L, GNLY, GPAA1, GPAM, GPC6, GPCPD1, GPR108, GPR141, GPR87, GPRC5A, GPRC5C, GRAMD2A, GRHL2, GRHL3, GSDMD, GTF2IRD1, GTPBP3, H2AC4, H4C11, HAO1, HDAC7, HDGF, HELZ, HERC3, HERC4, HEXIM1, HIF1A, HIF3A, HINT3, HIPK2, HK1, HK2, HMGA2, HOXA3, HOXC6, HPS5, HRH1, HROB, HS1BP3, HSD17B2, HSF2BP, HSPB1, HTRA1, HYAL2, ID1, ID3, IER2, IER5, IFITM1, IFNGR1, IFNGR2, IFNK, IL1B, IL1R2, IL20, IL20RB, IL4R, IL6R, INAVA, INF2, INSC, IP6K3, IPPK, IQGAP1, IRAK2, IRF2BP2, IRF2BPL, IRS2, IRX2, IRX3, IRX4, ITGA10, ITGA3, ITGA5, ITGA6, ITGB1, ITGB2, ITGB4, ITGB6, ITGB8, ITPKC, ITPRIP, ITPRIPL2, IYD, JADE2, JAG1, JAGN1, JARID2, JCAD, JPH2, JUNB, JUP, KCMF1, KCNJ15, KCNK9, KCNN4, KICS2, KIF20B, KIFC3, KIRREL1, KLF13, KLF4, KLF5, KLF6, KLF7, KLF9, KLHDC4, KLHDC7B, KLHDC9, KLHL2, KLHL31, KLHL38, KRT5, KRT6A, KRT80, KRT81, KYNU, LAMA3, LAMA5, LAMB1, LAMC2, LAPTM5, LBH, LDHA, LDHAL6B, LDLR, LDLRAD3, LEPROT, LETM2, LGALS3, LHFPL7, LIMK2, LMBR1, LMNA, LNX1, LRIG3, LRRC8A, LSP1, LTBP1, LTBP2, LUZP1, LYN, LYRM1, LYST, MACF1, MAFF, MALL, MAOA, MAP10, MAP1LC3C, MAP3K20, MAP4K3, MAP7D1, MAPK11, MAPK8IP3, MAPKAPK2, MARVELD1, MAX, MAZ, MBNL2, MCFD2, MCL1, MED15, MEF2A, MEF2D, MET, METTL15, METTL9, MFSD2A, MICAL2, MICALL1, MIDEAS, MINK1, MKNK2, MLPH, MME, MMP14, MMP28, MOB3A, MOCOS, MON1B, MPRIP, MPZL1, MRPL33, MRTFA, MSI2, MT1M, MTHFR, MTNR1B, MTSS2, MUC1, MYC, MYH9, MYLK, MYOF, NAA20, NAB1, NAB2, NABP1, NAMPT, NAV1, NAV2, NCOA3, NDRG1, NDST1, NDUFS8, NEBL, NECTIN1, NEDD4, NEK8, NFE2L2, NFIC, NFKBIA, NHSL3, NIBAN2, NINJ1, NMNAT2, NNMT, NOP53, NOS1AP, NOTCH1, NPR3, NQO2, NR3C1, NRP1, NTPCR, NUAK2, NUDT18, OSMR, P4HA3, PALM2AKAP2, PAQR7, PCMTD1, PCSK1, PDE4D, PDE4DIP, PDE6A, PDLIM2, PDLIM4, PDPN, PECAM1, PEDS1, PFKP, PGPEP1L, PHLDA1, PHLDA3, PHLDB1, PHOX2B, PHYHIP, PID1, PIK3R1, PIM3, PIP5K1A, PITX1, PKIA, PKP1, PKP2, PLA2G4E, PLAU, PLCB3, PLD1, PLEC, PLEKHA2, PLEKHA6, PLEKHG3, PLEKHG5, PLEKHG6, PLOD2, PLXNA1, PLXNA2, PLXNB1, PMEPA1, PNPLA2, PNPT1, PNRC1, POLI, POMGNT1, POU5F1B, PPP1R12B, PPP1R15B, PPP1R3B, PPTC7, PRCD, PREP, PRKAG2, PROSER2, PRR16, PSCA, PSMA6, PTCD2, PTGES, PTK2B, PTP4A1, PTP4A2, PTPA, PTPN1, PTPN14, PTPN3, PTPRM, PTPRU, PTTG1IP, PXDN, PXN, PYGB, RAB31, RAB4A, RACK1, RAET1E, RAI1, RAI14, RAMP1, RANBP3L, RARA, RASA3, RBBP8, RBMS1, RBMS3, RCC1, RERG, RFLNA, RFX2, RGS2, RHOB, RHOBTB2, RHOF, RHOH, RIN1, RIPOR2, RND3, RNF144B, RNF145, RNF24, ROCK1, ROS1, RPL10A, RPS9, RPTN, RPTOR, RREB1, RUNX1, RUNX2, RUSC2, RXRA, S100A10, S100A11, S100A12, S100A14, S100A5, S1PR4, SACK1A, SACK1C, SAMSN1, SAP30L, SAR1A, SBNO2, SCAND1, SCG2, SCHIP1, SCNN1A, SCNN1B, SDC1, SDC4, SDCBP2, SDCCAG8, SEC14L2, SEC22B, SEMA3F, SEMA4B, SERP2, SERPINA1, SERPINA3, SERPINB3, SERPINE1, SERPINF2, SERTAD1, SFN, SFRP1, SFTPB, SGK1, SH2D6, SH3BP4, SH3PXD2A, SH3PXD2B, SH3RF2, SH3TC1, SH3TC2, SHB, SHISAL1, SIK1, SIPA1L3, SIRPB2, SKI, SLA, SLC16A3, SLC1A5, SLC22A23, SLC22A5, SLC25A37, SLC25A51, SLC26A9, SLC30A1, SLC35F2, SLC38A2, SLC39A14, SLC45A1, SLC46A3, SLC47A2, SLC6A6, SLC7A11, SLC9A9, SMAD3, SMAD7, SMOX, SNAI1, SNED1, SNX13, SNX33, SOCS3, SOD2, SORBS2, SORCS1, SPC24, SPIDR, SPMIP3, SPRY2, SPRY4, SPSB1, SPTBN1, SQOR, SREBF1, SRGAP1, SRGAP2B, SRP9, SSH1, STAC2, STARD13, STAT4, STEAP3, STK17A, STOM, STOML1, STPG1, SULT1B1, SUSD1, SUSD2, SYNE2, SYNGR3, SYNPO, SYT8, TACC2, TACSTD2, TAF1B, TARBP1, TBC1D14, TBC1D2, TBC1D8, TBL1XR1, TBX18, TCF7L2, TEAD1, TECR, TEK, TENM2, TFAM, TFAP2C, TFCP2L1, TFEB, TFPI, TGFB2, TGFBI, TGFBR2, TGFBR3, TGIF1, TGM1, TGM2, TGM4, THSD4, TK2, TKT, TLR2, TM4SF20, TMBIM1, TMEM107, TMEM144, TMEM156, TMEM53, TMEM91, TMSB10, TMTC1, TNFAIP8, TNFRSF6B, TNIP1, TNRC18, TNS2, TNS3, TNS4, TONSL, TOP1, TP73, TPRG1, TRAF3IP2, TRIB1, TRIB2, TRIB3, TRIM32, TRIM7, TRIM8, TRIO, TRMT61A, TRNP1, TSC22D1, TSC22D3, TSKU, TSPAN14, TTLL11, TTPAL, TULP1, TXNDC2, TXNIP, UAP1, UBC, UCN3, UGCG, UPP1, UQCRC1, UQCRHL, USP4, UTP25, VAV2, VDAC2, VDR, VIM, VMP1, VPS18, VPS4B, VSIG8, VXN, WBP1L, WBP2, WDFY2, WDR13, WDR26, WDR64, WWC1, XDH, XPNPEP1, XTBD1, ZBED11, ZBTB16, ZBTB38, ZBTB7A, ZBTB7B, ZC3H12A, ZC3H12C, ZDHHC7, ZFHX3, ZFP36, ZFP36L1, ZFP36L2, ZHX2, ZMYND8, ZNF217, ZNF366, ZNF395, ZNF41, ZNF436, ZNF462, ZNF608, ZNF648, ZNF692, ZNF710, ZNF860

Column: 41467_2018_4406_MOESM6_ESM.xlsx-Sheet1-Supplementary_Data_3_siRNAs_for_transcription_factors_in_Figure_5
Caption: 50 nM (Dharmacon) and Lipofectamine RNAiMax (Life Technologies). siRNA sequences were in Supplementary Data **3**  Supplementary Data 3
Genes (24): ATF2, ATF3, BACH1, BHLHE40, CEBPB, ETS2, FHL2, FOSL1, FOSL2, FOXC1, FOXJ3, HBP1, HIF1A, IRF9, KLF5, MAFB, NFE2L2, NFKB2, RUNX1, SMAD4, SOX4, TCF3, TCF7L2, TP53
